Paper: PMC11134894
Source: Rummagene, which extracts columns of genes from supplementary tables. Genes are given as human symbols even where the study used another organism, and not in the table's order.

Column: 13059_2024_Article_3271.nxml--Target
Genes (7): GAPDH, HPRT1, RPL13, FUS, ACTB, HNRNPF, SRSF9

Column: 13059_2024_3271_MOESM2_ESM.xlsx-FUS_siRNA_vs_ctrl_siRNA_DEG-symbol
Genes (49): CA2, GRB10, SLC7A5, CAMK2B, LRP2, RPL34, HLCS, GABPB2, CALU, EIF4G3, NKAIN2, SCD5, NSMF, PLS3, RPL38, CA8, HEY1, HAND1, CIRBP, SGPP2, FUS, FARP2, GREB1, KSR2, DDX18, ISOC1, NEBL, COL2A1, ID4, NDRG4, CSNK1E, COLEC12, ALDH8A1, MCFD2, E2F2, SLC6A16, FRMD5, FRMD3, SLC38A1, ST8SIA5, TOMM20, DBN1, TM7SF2, TMEM59L, ARRDC4, IRS4, SRPRA, STMN1, MKNK2

Column: 13059_2024_3271_MOESM2_ESM.xlsx-MN_vs_MNP_RBP_DEG-symbol
Genes (163): MBNL3, CELF2, CNOT3, EEF1A1, PTBP1, HDLBP, MRPL4, RRS1, PUF60, HNRNPM, GEMIN4, IPO4, RBM15B, RBM19, SART1, BRCA1, RPL35, RPL39L, SF3A2, RPL19, LSM4, RPL10A, FBL, MRPS18A, SMG5, UPF1, CNOT1, EIF4G1, PABPC4L, ALYREF, DNMT1, EXOSC6, SRSF9, RPS2, RPS16, SPATS2L, RBM15, GEMIN8, SAFB, SON, HNRNPUL1, RBPMS2, PRPF31, DDX23, RPL30, RPL37A, CPSF1, RPLP2, BICC1, SRRT, RAVER1, EIF3G, FBXO17, PARP1, MRPL11, EFTUD2, RPS6, IGF2BP1, SARS2, RBMX, SETD1A, RRP1, PABPC1, EIF5A, RPS14, G3BP1, MOV10, HNRNPU, FASTKD4, SF3B3, RBM10, RPS20, SRSF2, SF1, RPL23, GTPBP1, SRRM1, EEF2, RPL27A, LARP7, KHSRP, CPSF7, HNRNPAB, RPL18, RPS4X, RPL11, SF3B4, HNRNPC, HNRNPH3, LSM14B, SRP68, DGCR8, PRPF19, ZCCHC3, RBMS1, RPL28, UTP14A, DDX39A, RRP7A, ATXN2L, RPS19, RNASEH2A, DDX54, SNRNP25, RBPMS, ZFP36L1, EIF3B, RPL13, RPL27, SRSF1, FUS, U2AF2, INTS1, RPL23A, DHX37, EIF4A3, DDX46, MRPS34, RPS8, YBX3, RPS11, SNRPB, RPL13A, RPLP1, PUS1, SART3, PRPF38A, RRBP1, RPL7A, HNRNPF, POLDIP3, RPS15, SNRNP200, PRPF8, RPS3, DHX38, EXO1, KPNB1, U2AF1, RPLP0, RPS9, NUCLEOLIN, SF3A1, GAPDH, EIF3A, ZFP36L2, HNRNPL, CPSF3, SRRM2, RPL36, SF3B2, EEF1D, PARP4, EIF4H, RPS15A, RPL32, PCBP2, SLBP, NUTF2, RPS5, RPL8, UTP20, EEF1G
